Source: Rummagene, which extracts columns of genes from supplementary tables. Genes are given as human symbols even where the study used another organism, and not in the table's order.

Genes (197): TUBA1B, CFL1, PI3, RPL9, KRT16, RPL10A, KRT13, RPS3A, SPRR2A, SFN, KLK7, HSP90AB1, ALDH1A3, ITGB1, KRT14, PRDX1, ADIRF, PABPC1, RPSA, RPL30, RPL27A, CSTB, KRT15, KRT23, LAMC2, S100A9, S100A8, RPL18, EEF1B2, SPRR2D, PERP, PLAU, SERPINB5, KRT5, RPS5, EIF3E, SLPI, RPL4, RPS20, RACK1, APP, LGALS1, RPL6, SAT1, RPL39, ACTG1, MT2A, RHCG, RPL3, ENO1, COL17A1, TPT1, RPL22, CD24, MYL12B, FTH1, KRT17, RPS23, S100A2, RPS12, RPL27, CAPN2, SPINT2, RPL5, TACSTD2, S100A11, RPL8, LDHA, LCN2, SLC25A5, ANXA2, RPS10, PRDX5, RPL37A, S100A16, RPS11, EEF1A1, GJB2, RPL26, RPS15A, GAPDH, MT1X, NPM1, EEF1G, RPS6, MMP1, CD9, S100A10, RPS2, RPS4X, SAA1, RPL7A, S100P, RPLP2, B2M, RPL36A, EIF1, RPL10, GSTP1, TFPI2, TAGLN2, SERPINB2, NR4A2, RPL23, ATF4, IL1B, MYL6, CAPNS1, KRT19, RPS8, RPS27A, F3, RPS21, RPL18A, LDHB, RPL41, RPL13A, OAZ1, LOC112694756, ATP5F1B, PPIA, RPL23A, TKT, EEF2, TMSB4X, FAU, PSAP, HSP90B1, ARPC2, SH3BGRL3, TXNIP, SPRR1B, SAA2, EIF4A2, RPS7, COX6B1, PDLIM1, ACTB, CRABP2, KRT6A, YWHAQ, RPS24, RPL29, FTL, KRT7, RPLP0, NME2, VAMP8, VDAC1, RPL35, HSPA8, PFN1, ATP5PD, IFITM3, AREG, KRT6B, LAMB3, FGFBP1, LAMA3, RPL7, PPIB, RPS25, TM4SF1, RPL19, DDIT4, HSPB1, BTF3, S100A6, RPL12, CTSB, RPLP1, COX6A1, ANXA3, KLK5, TXN, MMP14, RPL17, PTMA, ANXA1, RPL24, RPS3, PKM, TMSB10, RPL11, YWHAZ, ARPC3, S100A14, RPS13, RPS18, EIF4A1, PYGB, UBC, CSTA, FABP5, SERPINE1, CTSD, SERPINB1
Column: mco-16-03-02508.nxml--Gene_symbol
Caption: level of genes in the keratin family, including KRT5, KRT14, KRT6A, KRT17, and KRT7. **Table II**  RNA-Sequencing data for the MEC cell lineS100A9RNR2S100A6EEF1A1TMSB10KRT5SLPIRPS18KRT14ANXA1ANXA2RPL7AKRT6ARPS11KRT17S100A11S100A14RPL12RPS8RPL13ARPLP0RPL21(2)TMSB4XRPS7S100A10RPS12RPS25RPL3GAPDHMT2AKRT7RPS6RPL24RPL18AACTBRPL30S100A8RACK1CD24RPS4XRNR1GSTP1RPS2RPS13RPL35EEF1GRPL5RPL39MYL6KRT16RPL10ARPL18CSTBRPL4TACSTD2RPL23AACTG1ALDH1A3RPL11KRT19RPL8RPLP2KRT15SPRR1BRPL29FTLRPS5RPS27ARPL7S100A2RPL9CSTARPL6FTH1RPSAPI3FABP5PRDX1LGALS1RPL19KLK5LDHARPLP1RHCGSAT1FGFBP1TPT1RPS21LCN2HSPB1EIF4A1EEF2SERPINB2SFNSPRR2DPABPC1RPS10IFITM3RPS3ARPL26LAMC2SH3BGRL3RPL17EEF1B2ADIRFRPL10SERPINB5SPRR2AARPC3F3FAUPDLIM1PERPNPM1TXNIL1BSERPINE1RPL41PRDX5RPL36APKMCFL1SAA2TM4SF1ATP5F1BPYGBCD9TXNIPMYL12BKRT6BITGB1HSPA8SAA1CRABP2RPS20ARPC2SERPINB1ANXA3MT1XPSAPS100PB2MLAMB3COL17A1CAPN2GJB2KRT13EIF3EPPIBUBCHSP90AB1MIR205HGATF4S100A16RPL27RPS23KRT23DDIT4LOC112694756RPL23HSP90B1COX6A1EIF4A2RPS3RPL27APTMACAPNS1PLAUENO1CTSDATP5PDYWHAZSLC25A5PFN1COX6B1TAGLN2BTF3AREGTUBA1BRPS15ALAMA3TKTKLK7MMP14MMP1RPS24SPINT2NME2YWHAQPPIATFPI2RPL22LDHBAPPCTSBEIF1VAMP8VDAC1OAZ1RPL37A

Paper: PMC8848773
